Gene lists read by software from the paper's tables and supplementary files (Rummagene). Names were converted to human gene symbols, whatever the organism studied; row order is not kept.

Genes (8): CYP2C9 CYP3A4 CYP1A2 CYP2C19 CYP2B6 CYP3A7 CYP2D6 CYP3A5
Column: DataSheet1.docx-0-Gene
Caption: Click here for additional data file

Genes (12): HTR1A TACR1 HTR3A FAAH DRD2 OPRM1 HTR3B COMT CHRM3 HTR3D ABCB1 HTR2A
Column: DataSheet7.docx-0-Gene
Caption: Click here for additional data file

Genes (6): CYP2C9 CYP2C19 CYP2B6 CYP2D6 CYP1A2 CYP3A4
Column: DataSheet7.docx-1-Gene
Caption: Click here for additional data file

Paper: PMC8842269
